Gene lists read by software from the paper's tables and supplementary files (Rummagene). Names were converted to human gene symbols, whatever the organism studied; row order is not kept.

Genes (7): BGLAP, CTSK, GAPDH, MMP2, MMP9, NFATC1, TIMP1
Column: 10103_2023_Article_3885.nxml--Gene
Caption: hPDLCs (5 × **1**)  Gene sequenceGAPDHRunx2OCNNFATC1c-FOSCTSKMMP-1MMP-2MMP-9TIMP-1TIMP-2Col-ICol-III

Paper: PMC10567958
